Source: Rummagene, which extracts columns of genes from supplementary tables. Genes are given as human symbols even where the study used another organism, and not in the table's order.

Genes (12): CLOCK, CREBBP, GLYATL1, GTF3C4, KAT2B, KAT6A, KAT6B, KAT7, KAT8, NAA60, NCOA2, NCOA3
Column: 13148_2016_Article_225.nxml--Family
Caption: (K) acetyltransferases (KATs). It should be noted that alternative nomenclature, as indicated in Table **1**  Histone acetyltransferases: families, subtypes, and alternative nomenclature frequently usedCytoplasmicHAT4GNATKAT2BMYSTKAT6AKAT6BKAT7KAT8p300/CBPKAT3ATranscription co-activatorsKAT12Steroid receptor co-activatorsKAT13BKAT13CKAT13D

Paper: PMC4881052
